Paper: PMC5021785
Gene lists read by software from the paper's tables and supplementary files (Rummagene). Names were converted to human gene symbols, whatever the organism studied; row order is not kept.

Column: mmc2.xls-DE_Genes-Gene_Name
Caption: Supplementary material: Supplementary Table 1. Differentially expressed gene list derived from microarray of SOX9 over-expressing NT2/D1 cells compared to vector expressing NT2/D1 cells. Fold change cut-off is set at ±1.25 (p<0.05)
Genes (2176): CBR3 MAST1 PPP6R1 PHC1 PTPRZ1 PCBP4 BMI1 TAX1BP3 ASXL2 ZNF280C NOTCH1 SIRT1 SNU13 IDH1 NR2C1 RRP7A STX10 PICALM UQCRQ SETD4 NXT1 CCDC12 UBTF ABR TNPO3 TKT SASH1 HK1 EIF3G RAD54L RAD51C ZNF484 ZNF615 MAP7 STIL KAT2A UPP1 CTPS2 CENPN GTF3C3 EXOSC2 AMH SLC37A3 BNIP2 ZNHIT2 IL13RA1 MAP4K4 PRR3 CLPP PDLIM7 RUVBL2 RAB7A HNRNPA3 RNF14 ZNF598 UBL5 SNAPC5 POLR1C LRATD2 PPIB POP7 EXOC4 SPAG7 CBX5 NDUFB1 CKLF GCDH SPAG9 ZNF627 DMKN DDT SSNA1 EXOG TTK CD320 NANS API5 SVIL LDAF1 ZFAND2A PDCD2 RAD51AP1 PLEKHJ1 DYNLT2B KDM5B DYRK4 RIPOR1 ARL8B BCOR UBE2D3 INTU ANKRD11 RCAN2 PI15 XBP1 ERO1A CLIP1 ZWILCH LRCH4 CTNNB1 HDDC2 RFTN2 AXIN1 ABHD8 USPL1 NUDT22 VAMP7 UQCR11 NMRAL1 EPHA1 NCDN CENPM CCDC124 AARS1 COL5A1 ZNF93 AKAP1 POP4 RTL8A RBP1 NLRX1 PSAP DR1 KIAA1958 NUDT5 NR1D2 WFS1 TRAPPC5 RPF1 MIDN DEFB119 ST7 BICD1 RBM10 DPCD PTK2 MSH6 C2CD5 FMNL2 ATP2A2 UBE2H MED10 H2AJ GRHPR MTHFD2 LGALSL COMTD1 KDM1A ZDHHC13 VWA8 IARS2 PSMD8 SF3B6 ZNF512 UQCR10 FIBP MIA3 NKD2 TCF20 ABCF1 MRPL43 FLAD1 SLC11A2 DCTN3 CCNC LUC7L RAC1 RPL41 TXNDC16 PLCH1 NLGN2 SENP2 IPO7 STEAP2 SH3GLB2 LPIN1 OSBPL10 SLC6A9 NDE1 GNA12 GUK1 RANGAP1 ANKS1A H2BC11 USP38 BBS7 NOP10 DAD1 ARGLU1 PLK4 ARMCX6 IDI2 PDCL3 STX2 GSTCD LRP8 CYB5R1 ETV5 PI4KA CAPRIN1 LRCH2 HELB TM9SF4 ATOX1 PDCD10 MRPL38 CLDND2 POLR2A SPTBN1 DDIT4L EMC6 CRYM TJP1 ESYT2 TK1 CD99L2 HMMR RPP21 BFAR PIK3C2A ZNF136 SYPL1 ALG14 FBXL5 OSBPL6 COBL KIF11 AFMID ADARB1 FBL FAHD1 TFAP4 UBE2F TUBB LYSMD1 RYK COPS7A FCSK SIGIRR SLITRK4 SACM1L NOCT RABEP1 SCAMP1 TUSC2 GRN RPL23 WDR19 VCL EIF2AK2 RNPEP STK25 CNOT1 POLR1H AGTPBP1 SLX1A KIF23 CACNA2D2 ZNF254 PSMC4 BRPF1 PLS1 SAR1A MT1H RAB3IL1 FASTKD3 VPS26A PEMT APOOL ZNF529 CBR1 KCNQ1 NAA10 WDR83 DDX5 FZD9 MRPL4 ALKBH4 SNF8 RCCD1 CTTN CCNF KCTD3 SETMAR DMAC2L MMGT1 OSBP PIGC FOXO3 ATP6V1C1 INPP5D HIGD2A SPC24 PDE4B RPRD1A GABARAP SRRM1 PDCD5 EIF5 DHRS4 FERMT2 F11R CALD1 AKT1 MRPL13 CD151 PYCARD QTRT1 ZNF296 USP44 AURKAIP1 ALDH6A1 PJA2 HNRNPAB CARD9 KIAA1191 RHOBTB3 OSGEP ANKRD26 SRI HEATR5B ZFAND2B DIP2A TMED10 RPL29 CCL26 HCFC1R1 LIAS KLHL3 TIPIN SEC62 ACSL3 MRPS24 NAGK MRPL23 TRIP12 HSPE1 MTREX PPHLN1 ZBTB40 SLC44A2 NDUFA7 ZSWIM1 GRM8 SOX11 TRABD STUB1 NDUFA3 MRPL22 DDB1 LBR GOLGA6B LZTFL1 EXTL2 GAL3ST2 LSM5 HERC4 DDX24 STOM TBL1XR1 BEX3 FKBP14 KMT5A PARK7 NPTN LYN OPLAH DEDD MRPL32 ULBP1 RIF1 CHMP2B ERF MYO18A YIPF2 ENY2 PUSL1 PFKFB4 MAN1C1 FAM117B VPS28 MED16 DHDDS ZFC3H1 MRPL30 ELOC LYZ MRPS34 ST3GAL2 NCOA7 NLGN1 MRPL9 POLR3G EIF4EBP1 UBE2G2 SBF1 NFIA GMFB CSNK2B NCKIPSD ZNF593 PLA2G4B POLR3F COPS6 HEXB MND1 ARHGEF3 MRPL36 IVNS1ABP MARF1 SHOC2 ZNF234 BAZ2B VIRMA PRPF38A RPP25 MRPL15 GOLGB1 AHCTF1 PPFIBP2 RGS11 B9D1 YARS1 PHF20 KATNIP NMB VPS72 HIF1A ATP5F1C H2BC9 CAPZA2 MTMR4 TCEAL8 FHIP2A NR2C2AP C1S MYO6 AKAP17A OGT NFE2L3 MAPRE1 PIWIL2 RGMA FAM20A GAD1 TNFRSF10B SLC38A2 CDC25A VPS54 FANCB ELMO2 SERF1A PANK1 FAM76B NPAT COL9A2 RAB23 RRM1 TAF9 SOCS1 NME3 NME2 GAK MAP7D1 TIA1 SLC39A10 CIAO2B DAGLB PARP1 SLC7A5 N4BP2L2 COMMD1 SLC25A11 EIF2AK1 SHROOM2 KIF18A RPS6KA3 SPTLC1 TXNDC5 THOC6 B3GALT6 PTCH1 SYVN1 EHBP1 PFKL RPL9 LDLR PPP1R14B VDAC1 SEC61A1 SRPRB SLC25A19 RTN2 DCP2 STK38L ZNHIT1 ZMYND19 CDCA3 AEN COMMD5 ZMAT5 NKAIN3 ECSIT CSNK1G2 PKN2 EHHADH COX7B ITGB5 RFC2 RHOG RGS12 INPPL1 TMEM186 RAD54B PGM1 ELMO1 ARAP3 ERCC1 ASCL2 SSPN MRPS18A MRPL54 ETFB PDCD2L UCK2 ZMIZ1 CRY1 TOP2A ARHGEF6 DNLZ PPP2R2C THYN1 ZDHHC11 CXCL12 CCDC136 PAPOLA RAB11FIP3 CLCN7 RPS15A CHKA EFNA4 MYL6B TBC1D15 MAPK6 TMEM17 RAP1GAP SH3BGRL3 NUCKS1 PARP8 WBP4 NDUFV3 JUND ATP5MC1 BCL6 TXNL1 ARMCX2 SPRED1 TUBA4A NIT2 SNX12 LANCL1 CCND3 STAT1 ACADVL LIG3 CXADR MAP4K3 TM7SF3 SLC38A5 PTTG1IP MRPL14 DMXL2 MPDZ UCHL3 TACC1 STAM MAMDC2 NOSIP AGPAT4 PRRG1 ZNF12 GPM6B ZNF746 SSR2 PIK3CB NDUFA13 ITGB1 SNAPIN COL5A2 PARP10 STRADB PTPRA ZNF20 CRLF3 RABGAP1 KLHL22 COG5 UBXN8 TMED5 CNTFR ALG6 AZIN1 ASAP2 ORC3 CHD9 USP25 MPC1 GTF2F1 ZSCAN2 IFITM2 PUS1 MAP4K2 TMEM126A RHOA EXOSC3 RWDD1 CLASP2 CLEC16A SLC26A11 JAG1 CDC16 EDC4 ARL5A TUBB2A GPATCH4 CARHSP1 NSMCE1 TRIB1 MCTS1 EIF4ENIF1 ZNF644 EFNB1 TOP2B IFFO1 STK32B JPT1 SPG7 SLC7A1 MDM4 KMT2C RPL36AL RAB3GAP1 SCAND3 IGFLR1 CHIC2 FOXD4 TBK1 ESYT1 MEA1 MRPS12 ARL6IP4 TIMM17B ATP6V1B2 APRT SELENOS STMN1 IGDCC3 USO1 GLRX2 GSDME MRPS27 GNG10 FAIM ATP6V1A CERS5 KIF5B LRPAP1 GTF2B CKB SMC4 FAM110D PYY ADSS2 SEC11C FKBP1A AP3D1 STAU2 CLTB PDHX SMARCC2 HILPDA GOLM2 PPP1R14A ADAMTSL2 GSTO1 ABHD11 CDK7 PEBP1 RP9 BCL7B PATL1 FILIP1 KIF20B ANGEL2 NEFM GPR162 UNKL KHDC4 TFPT CDK2AP2 DYNLT1 STK24 ITGAV QSOX1 OTUB1 MAP3K6 HEMK2 SIDT2 SP1 SVEP1 SLC47A1 TMEM132D ZNF514 ZBP1 CMTM7 PSME2 PPIH CARM1 FAM24B GUF1 RALY WIPI2 MRPL33 NUBP2 G2E3 CAND1 RPRM PHF5A COX6B1 NPM3 CASP6 CDH13 ZNF428 CAVIN3 ATP9A FRAS1 ZNF558 ANKRD46 ASCC2 PRDX2 TRIM22 XPOT TUT4 GTPBP8 ANLN CHCHD6 EEF1A2 PREPL ELOVL6 DYNLL2 PPP1CB ARHGEF18 CCNT2 TSLIG1 ZNF761 CANX TMEM14A MRRF RHBDF1 ECE2 UBE2E3 DNAJB14 AFF1 ATP6V0A1 NAB1 ATXN2 SURF1 ENSA TMEM31 ADAP1 PLPP2 DHX32 GOLIM4 DCXR HOOK1 INPP5J TMEM167A TCEAL4 RAB18 H4C14 TMEM123 EIF4A2 PLD3 SCD RAB10 SELENOK AP1G2 CALR COPB1 AQR COL11A1 P3H2 H3C3 SAP30 SLC2A10 HCST SLC39A3 ALS2 SURF2 FDX2 IGSF3 BCL2L12 SWAP70 CKAP2 GAR1 BACE2 TRUB1 HSD17B12 REPIN1 EIF3K FBXO22 MYO10 MAF RALA MRPS23 POLR2G ZFR CADPS2 CASP2 MKNK2 CYB561D2 IL23A UTP15 LTA4H SUGP2 LEMD2 NOL7 SKA2 SSX2IP RFXANK S100A13 PIH1D1 ATP5PF EPRS1 WRN USP14 AGAP1 ACOT11 WSB1 NUP160 FAM3C IPO8 BCDIN3D LIPG DPM2 MYO9A HSPA9 CHMP4A ACYP1 PRKDC BGLAP ZNF682 ELOB RPL8 SRPK2 ZNF681 SIRPA CSDE1 WDFY1 SMAP1 GEM TMTC3 HIF1AN SLC25A24 EGFR NME1 NCOA4 HOXB6 PPP2R2A TWSG1 LAGE3 AGAP6 WDR26 NRCAM DPP9 RIOK3 GALNT16 TMEM177 LNX2 SCAND1 PPP1R26 EIF1AX IARS1 RHPN2 STAU1 EIF4G2 MRPS21 ADD1 RBM39 HESX1 CKAP5 SNX14 RGS7 ELOF1 NPC1 MRPL52 KPNA4 MTA2 PTPN11 ZYG11B PCNP CEP95 PLEKHO1 RPS7 NOC3L CYB5R2 LSP1 BCCIP COBLL1 BEND4 STAG2 ELOVL5 PIMREG ENDOG FNBP4 GOSR2 ITPR3 MTX1 DSG2 ATP6V0B CUL2 SRM AGK CBX2 DUSP23 DNMT1 POLR2J3 ACTR2 TTC17 TUBB2B SLC8B1 EXOSC9 STT3A ZMYM4 MRPL41 ARHGAP11A PABIR2 ATP6AP2 ERGIC3 BTBD1 RAC3 FANCG SLC29A1 NAV2 DERL2 MRPL2 CBY1 VPS41 CAPN1 CDK5RAP2 HMGCR INVS CPSF6 SLC4A11 PHF21A ADD3 MON2 RPS19BP1 IKBIP HELZ2 TAF10 WDR6 SLC30A7 BIRC2 GALC CPNE3 SPC25 PTPRM SGF29 ARHGAP28 CYB5A APBB3 MED8 KNTC1 MPV17 TCTA PALLD MAP3K8 UPF3B SPATA2L TNK2 MORC3 MED26 PAX7 GCSH CUX1 SRGAP1 TMEM109 PIN1 RCBTB1 SLTM PDZD4 LRBA PSMD13 TLCD1 GPX1 SUMO2 H3C7 DNAJB9 SIX5 CFDP1 BBX ZNF830 DPM3 CNNM3 COX6A1 NFE2L2 KHSRP NEDD4L GRB10 LAMTOR2 TBCB PLCG1 PNPLA6 SNX13 CIB1 PPP2R5E COA3 TANC1 TRIM37 NBPF10 CDC26 ABTB3 SLC44A1 PLAT SYF2 SNRPC GLE1 NAMPT IL27RA SNTA1 IGF2R SDF2L1 MATR3 PSMB10 PER2 CENPF AFTPH CNTNAP2 BOLA3 SCN3A PHF19 EMP3 HTRA2 RPP38 RAB11FIP5 LSM1 OSBPL9 SNRNP35 GPN2 LRFN3 GNG5 CD2BP2 PHKA2 TRAPPC4 COPA SCG2 STK26 ANKRD17 HAUS8 ICMT COL4A6 MAGED1 ZZZ3 ODF2 GPR180 SPON1 PPP4R1 STEAP3 TSR2 HPS3 MED19 COP1 TSC1 NTHL1 SEC24B BTAF1 DCDC1 IQSEC2 YWHAZ KIF15 ACAD10 COMMD9 ABHD14A SNRPD2 SPG11 DBI FAR2 PNMA3 AFG3L2 MRPL27 TNRC6B SNRPB2 LARS1 ARPC4 TMED1 ZCCHC9 RAB40C ACTA1 PTPRF CHCHD4 UBL3 IFITM1 ALYREF CYB561 EDF1 PSMA1 EHD1 SLC25A26 NIBAN2 DNAJC10 SPARC RNF167 TRPC4AP DCTPP1 BEGAIN PTP4A2 UBQLN4 ISCA2 CAMSAP2 TATDN1 MRPL24 NAT14 YAF2 KRTCAP2 PUM1 NAA38 GSS TRAPPC2B ANTXR1 PPFIA1 MYL10 ITGB1BP1 CEBPD TMEM160 BTNL2 NUP205 NUDT2 ZDHHC8 CEP170 MELK TAF15 H2BC5 ABCC5 NEK8 ZNF700 ABCB10 PIGP POT1 CDC123 SLC27A5 TMEM135 USP9X APP ELF1 SPRY1 MZF1 NDC80 TAF5L ADGRG2 NUDT15 TMEM134 MAX LPP DYNC1I2 COPE PSAT1 NDUFAF2 WRAP53 NHP2 SLC35F5 VKORC1 SRRD DRD4 POLE4 SLC7A14 MYCBP2 CRIPTO TEK MKKS PRICKLE1 HNRNPC LAMA5 HIRIP3 APH1A NELFE DNM1L CLDND1 NFXL1 NOMO3 SORBS3 RO60 EPB41L3 NOP16 IMMT HEPH NDUFB2 CEL AP3M1 PEF1 DEF8 UFC1 DENND4C MRPL34 COG6 BRSK1 GALK2 NNT MSRB2 ARHGEF7 ULK1 DTL CUL4B NFAT5 NCAPG YTHDC1 ACTN1 BTF3 RPSA ABL1 NUP62 PLXDC2 TXNDC17 GTF2A2 MRPS28 SRBD1 GCC2 IGFBP6 VLDLR ZBTB39 ADGRL2 PTS HNRNPA1 PSMA3 ATP11C TCEA1 FBN3 STXBP3 CCL23 NT5C ACIN1 GLDC ZNF148 ERMP1 KIF14 PLAC9 PQBP1 CHST15 TNFRSF21 PTRH1 SPOCK1 ZNF630 DPH3 TRAPPC2L SARAF GFPT1 EIF3B TRO USP13 GABRB3 GOLGA8B ZNF608 ARHGAP17 SF3B5 DLAT ZCCHC14 UQCRB PODXL NPY VPS13C BUD23 TRIM24 HMGA2 DUSP16 MTHFD1L UBN1 CEP192 NMU GMCL1 NUBP1 COL18A1 SRRT ZNF32 CAPN11 TSSC4 DAB2 ELAPOR2 SDAD1 NISCH EPN1 DCAKD PAQR7 MID1 CX3CL1 SNX16 LRRC1 KLHL2 RECK SH3KBP1 TROAP GTF2I MRPS17 UBTD2 RGPD2 HNRNPUL2 SHTN1 RPA1 SKIC8 ABCG4 ATP5PB AGPAT2 LGR4 SDHB EBP CST9 DTD1 ANAPC1 NOTCH3 ATP2C1 NME4 ISCU GFUS CNTNAP1 ECHS1 HLTF HS3ST3A1 ASPHD1 CSNK1G3 ZNF813 TMA7 SALL4 PRICKLE4 ZNF83 HAGH TSPAN18 PCNX2 TLE4 UBR3 BOLA2 SDSL SOD2 ILKAP PHLDA2 MIX23 NUP133 CD46 SERF2 EZR DPP8 RASA1 CCNG1 CCDC25 ZNF451 SS18 UBFD1 CHN2 STX6 RPL13 ATP5ME MIER1 OSGIN2 MAD2L1BP HAUS7 MADD NUMB MMS19 PTPRK GOLPH3 MRTO4 HYPK TIMM10 EXOSC1 CEBPZ LSM10 XPO1 ZSWIM4 TRAPPC8 ZNF557 HSCB UBIAD1 ZNF695 NABP2 PROS1 GLB1 WDR36 GFM1 ATG2A CCL2 FZD6 SLC38A1 DGUOK B4GALT6 SHROOM3 SBDS CEP55 DNAL4 EIF2S3 NFKB1 MBD6 HCFC1 SCRIB SNX4 GRAMD1A AGO2 DHX40 DNA2 CARD11 PFDN1 DMAP1 HDHD5 PARG POLR2C TMEM11 FIS1 TMEM39B ENPP1 KDM6A DGKQ ZNF175 CGGBP1 ERH WLS PRELID1 UBXN4 RNF126 SRSF10 HLA-DMA TMEM208 UBE2C DTX2 BEND3 GALR2 G3BP2 PPP2R2D SNRPD3 TRAM1 MDK TIMM8A MPC2 SUMF2 PALM APCDD1L U2AF1 NUCLEOLIN GINS2 SPATA20 SPIRE1 PPP1CA ARF5 CLIC4 LARP1B CCDC107 ATP5F1D SLC35B4 CAPRIN2 NUCB1 EARS2 PSMD10 ZNF443 FBXO11 LDOC1 DCPS PPT1 NDUFC1 TMEM141 IREB2 WWOX PKP2 F8A1 RPL7A NUDT9 LYPLA2 RPL14 PDXK MT2A HEBP2 CDRT4 WBP11 LPXN LIPA CPS1 MT1G TARBP2 ADCY3 GEMIN6 NENF SPECC1L CCS COA4 VPS37C SERTAD3 PUM2 NUDT16 MYC NRBP2 MRPL16 OSBPL5 FTCD ZNF511 BDNF SULT2B1 CPD MATN2 PRKAG2 CBFB RXRA FKBP2 GCN1 RB1 EXOSC5 SDF2 NIPBL ZRANB1 PCMTD2 NUDT1 LONP1 RNASEH2A LAMA1 BCAR3 SC5D RABEPK PAM PIGF MGST1 NMT1 H2AC25 EIF6 ARID5B TAF13 LXN CHCHD1 H3C8 IMP4 MRPL47 PDSS2 TPP1 DENND5A LAMC3 PHIP SH3D19 MTMR9 BCL11A ATP5MK FKBP3 CNOT6 NARF MRPL40 DSE TMEM138 MEGF10 ZNF275 SNW1 AKR7A2 SRA1 GRB2 RECQL B3GNT2 NDUFA11 ELOVL1 SCAP NINJ2 PAM16 BANF1 CLDN14 SLC35A4 CWC15 POLR2J SELENOW RNF181 ZMYM1 B4GALT4 TRAPPC1 TUFM SUPT4H1 SERP2 DHX36 ANKMY2 UBE2I DNAJC17 ARPC3 DZIP1 PCBD1 CHM CNPY2 TNFRSF12A LAMP2 FRMD6 UBL7 NUP153 SGSM2 CASD1 TCP1 HOXD11 SIPA1 NGDN PEX1 MGST2 NUP155 GADD45GIP1 RAB5A NCKAP1 ACOT1 CAB39 GAPVD1 TBC1D2 ADAM15 RAB11FIP1 CTNNA1 SEC61G VPS13A PYM1 DIABLO ASRGL1 DSTYK FLOT2 SNCAIP NCAPD2 GMEB2 ZNF823 EIF4E2 ALDH4A1 UNC5A HBP1 MPHOSPH8 EMC8 DLGAP5 ZNF415 ZNF654 TTC3 POU3F1 BRIX1 NCOA1 AS3MT WDR74 TSPYL1 MRPL20 PTBP1 FAM133B SUCLG1 SMAD4 MTPN PCNX1 GRIN1 MSL3 TSEN34 LRRN1 TCF12 PLCB1 WIPF1 CCSER2 HERC5 MTCH1 NUDT3 FAM89B NME6 GNAQ PLEKHA1 TENT2 POP5 PAK1IP1 PNMA1 CPM MAGOH MOB4 METAP2 MRPL11 MAN1B1 ADGRG1 ACTB DRAP1 SLC20A1 OCIAD2 ANP32A PIK3R2 MT1F CCDC14 DYNC2I1 NEO1 AEBP2 VPS25 KRT18 TAF1C DYM CDCA7L MRPL17 GATM H2AC18 SNX10 COL4A5 QRICH1 SSR1 NDFIP2 RPL26L1 PSENEN CASK LAMA3 LSM6 PNKD ARHGEF10 SYMPK NBPF20 RPS21 PRC1 KRT10 NDUFB6 POLR2I ISOC2 SSH3 TGFBR3 GINS3 SUSD2 ALG3 CLK4 MRPL53 NCSTN CYTH1 EEF1B2 ANKRD54 ZNF91 H1-2 PFKM TMEM14B ANAPC11 SHC1 FNBP1L SLC8A2 SSR4 MANBAL METAP1 METTL6 LARGE1 MTFP1 ERCC6L MACF1 PLEKHG4 PDRG1 RARA CTDSP2 CCND2 KDM2B SLC6A18 ZNF549 PACSIN1 NDUFS7 ACO1 PPM1B IER3 HBA2 MDP1 RASSF2 ATP5IF1 NFKBIB TMEM209 ADI1 SEZ6L2 DHX33 SNX2 L1CAM EEF2KMT WASL ARHGAP21 ZNF189 LYRM2 ZSCAN18 FXYD5 PCBP2 HIVEP2 DDX31 ANAPC10 PSMB5 PANX2 MRPL46 M6PR NDN TRPC1 LSM7 SEMA4D ZNF334 MT1M MOCS1 ING4 ITGA5 SFXN4 MRPS11 TMEM147 ITSN1 FOXJ3 SAR1B PFKFB2 MMACHC GPRIN2 OPN3 BRMS1 SLCO1A2 ZDHHC12 NUTF2 ZFAND5 TM2D3 FLYWCH2 MAF1 PRUNE2 ZNF33A TRIM28 MED1 SAP30L NDUFB7 IL1A RBBP8 B9D2 MXD4 TMX1 MRPL21 PABPN1 LZTR1 PPP1CC PSMC5 NANOS1 BARD1 RAB13 SPINK2 SPA17 COQ8A ARF4 MAP2K4 MTHFS THAP12 AHCYL1 PLEKHH3 ZNRD2 AARSD1 TOMM22 ARRB2 SKIC3 ARID4B EVI5L CCNI PDPR FUBP3 TMX3 CD2AP ACACA KLHL5 EPS15 EMC4 USP33 SCNN1A MCAT PFDN6 SCGB3A2 CUTA GBA2 RB1CC1 MRPL19 RIDA GRAMD4 HAUS1 MRPS15 ZC3H8 ARL4A FBLN1 ANKRD6 UBAP2L IFRD1 MYH10 INTS1 ICAM3 TTC8 TIMP4 NDUFB10 PARL KCNG1 ZNF576 IDH3G P3H1 AHSA1 RBM5 ZNHIT3 MRPL48 ARID3A RFC1 MRPS26 BARX1 WDHD1 LAMP1 MAP3K7 BCS1L ANO1 ATP5MC2 ATL2 TSFM RPL6 CINP TTC14 ZNF462 MXRA5 QSOX2 ACOT8 MFGE8 CLTA CDC40 MOCS2 KIF21A NDUFS3 PLSCR4 COL4A1 VMA22 AURKC RPS6KA1 FGFR1 DHRS4L2 POLR2F NUDT16L1 RPS24 POLR3K EMD MED22 EXOSC4 PAQR3 NCAPG2 CELSR3 CDK11A H2BC12 HSPA12A ASIC3 RRBP1 RPP40 ZNF337 DPY19L4 HSDL1 ZNF791 TRPM4 MRM2 ABI1 PCLAF BLOC1S4 SLBP CPNE1 NDUFAF1 AHSP TAF5 USP1 ARL9 APOO PRKCZ DOCK11 EP400 JMJD1C PHKB AP3B2 RP2 EHD4 ITPA GSDMA RHOD TAX1BP1 PRKCD USP48 FZD3 TAF2 WDR1 PTRH2 MRPL35 FUS TNPO1 SCO2 PSMG3 TACO1 AUH TPM1 RHOT1 PIGU CDAN1 PXMP2 RBX1 MARK1 MPV17L2 RNF20 UBR5 SLC25A40 DESI1 FGD3 NDUFB3 STK40 SIVA1 FAM120B MRPS33 SON CRYBB2 TRIM33 NUSAP1 GTF2H5 SELENON FLOT1 LARP6 NME1-NME2 LIN9 ABCA1 PAXIP1 RPL7 NSMCE2 MRPL12 ST13 LEAP2 SPEN MGAT4B COL6A1 MYO19 RBM4 RAF1 JAK1 CITED1 UBE2N COPB2 EPB41L5 CCNQ KLHL12 METTL1 H2AC17 KIF1A SLMAP GPBP1L1 CHMP4B UNC45A IGF2BP3 XPC WEE1 WDR59 TTC16 MTMR3 THAP1 UPF2 PDCD6 RBPMS TIMM8B MRM3 DCLK1 TXNL4A COMMD4 BCAN GNG12 FABP3 RNF113A EML4 STT3B CENPV PMVK CRLS1 TLCD5 LONRF1 NIBAN1 SCNM1 PPP3CB WDR7 NSMF CA11 LPAR1 MKRN1 HSD17B10 RUSC1 SCMH1 TFG SMC2 NDUFA8 SRP9 TIMM9 OLFM1 KRI1 PEG10 NELL2 ANKRD39 FBXO36 GPT2 DAAM1 NDUFA12 IGF2BP2 OSBPL1A HMBS MRPL28 DGCR6 CDS1 TCF15 VPS26C PMS2 FBXL2 NUP107 MRPL55 TMEM205 RNF38 VKORC1L1 SDCBP CBLB COMT NEIL2 SERPINH1 CCDC34 UBA3 AK2 CBS KCTD21 BST2 GNG3 MDC1 LRSAM1 CHFR NIPSNAP2 CHCHD5 SLC30A9 MRPS5 ALDH1A3 DENND2A FSTL1 CRIPT BCAT1 MRPS7 SEH1L RIPK3 MRPL58 CBX3 ZCCHC3 TMBIM6 SACK1E RPL34 WDR55 RNF25 H2AC20 CCNG2 MSMO1 CERK CCNY ZMAT2 CALML4 CDK5 VPS16 CAP2 CLCN6 FNDC3A RPL36 WHR1 YIF1A TF GNG11 ZNF483 CCND1 CSPG4 PGAP1 STAT2 RALGDS MCM10 ATP5MF FNBP1 GNS DYNLRB1 SRP72 BRI3BP PLTP TMTC4 ZNF212 PINX1 CPSF3 PAK1 COQ3 CYFIP2 CACYBP TGFBRAP1 HPS6 YME1L1 CCDC85B NOAZFP SMAD6 MLLT10 PELI1 SUCLA2 EMG1 RPL36A FARP1 ZNF426

Column: mmc2.xls-DE_Genes-Symbol
Genes (2294): SEC61A1 EIF4A2 MTPN ATXN2 ARGLU1 PSMD8 IMMT SLC6A18 CARD9 GPBP1L1 BBLN EML4 PPP4R1 EMD NUMB RHOA COL4A5 FOXJ3 B9D1 C1orf122 RPL7A SLC38A1 VIRMA HLTF RB1 EEF1B2 RPL41 CIB1 DYNLL2 STK26 PANX2 RIDA PCNX1 GCDH ZNF234 PIK3C2A WDFY1 COL4A6 TMEM177 SRPK2 AGPAT2 PLSCR4 ATP5F1C ARHGEF18 GABRB3 ZNF511 DPY19L4 ASAP2 GLRX2 ANKRD17 DNMT1 TMEM132D SMAD4 FLAD1 MRPS21 ELOVL1 USP13 ADD3 GRHPR RPRM COL6A1 GPX1 RIF1 ADGRG1 MRPS15 DDX5 RARA TCP1 RNF25 GLE1 CYB5A CCDC14 MRPL24 NRBP2 CYB5R1 ATP6AP2 SSR4 SLC25A11 SIPA1 DNAJB9 NUP155 DPM3 COA4 CCNQ SYF2 TSR3 ING4 NELL2 SH3D19 ELOF1 SNAPIN HEXB QRICH1 RNF181 ZNF148 RAD51AP1 NDE1 SLCO1A2 NFKBIB IFRD1 CLK4 EMC7 SLC44A2 NINJ2 TMEM14B ERMP1 MRPL35 ZZZ3 POLR3F ZNF627 NKD2 MRPL47 OSBPL1A VPS28 RPP21 LARS1 C2CD5 WASL ABHD14A MKNK2 DCLK1 RPL6 SNW1 TRPC1 ARL9 STK40 VPS54 MAP7D1 SERP2 SDF2 YIPF2 MTHFS MRPS12 RGPD2 EXOC4 MRPS7 ALDH6A1 NDUFA12 SCNN1A GAPVD1 RFC1 MRPL28 BCL7B SLC29A1 GNS NUCKS1 KIAA1191 SNX2 PRDX2 RUVBL2 ZNF512 ABR WDR83OS FAM174C CXCL12 RPS21 ZBTB39 EXTL2 ITGAV SLTM FAM24B PODXL SPRED1 ABCG4 KPNA4 HDHD5 EHD4 PPFIBP2 NARF GAK SIRPA KCTD21 CHMP2B CUX1 MTA2 CRLS1 LEMD2 GPT2 IDH3G TRAM1 SEC61G NME1-NME2 PDHX DNLZ ATP6V1C1 NCOA1 HIF1AN WLS NCOA4 LDLR ARMCX6 SEZ6L2 AKT1 SLC30A9 CBX5 PRUNE2 DCTPP1 PIGF CLTA PRKAG2 GALR2 METAP2 MMGT1 NPC1 WHR1 RPRD1A OSGEP SNCAIP P3H1 TXNDC5 ZNF451 CENPV DHRS4L2 ASXL2 FLOT2 C1S WEE1 ZNF791 MIDN MAN1C1 POLR3K SELENON MRPL34 DDX24 ZNF337 STAT1 MBD6 MAGOH PPM1B ASIC3 VPS13C SUGP2 SUCLG1 SON SNRPB2 MON2 PRICKLE4 TAX1BP3 ARL6IP4 ZNF576 CASP6 PSMA3 PTTG1IP STAU1 CCL23 PDE4B NMT1 CHST15 SPTLC1 VPS37C AAMDC ZNF830 RPS7 HNRNPUL2 ACOT11 RPL9 GMEB2 PHC1 UBTF CLIC4 DAD1 GOLGA6B MRPL52 CAPRIN2 INTU CLCN6 IMP4 CHD9 NDUFAF1 UQCRQ DMAP1 CCND1 MYC ZNF682 UCHL3 GOLGB1 SLBP ST3GAL2 NAGK BRI3BP ANAPC10 GEMIN6 ERF NISCH EIF1AX SCG2 FGFR1 SHTN1 MED16 ADARB1 LZTFL1 APP THOC6 HBA2 BRSK1 DNAJC17 TMEM109 KATNIP SLC7A14 NEDD4L PFDN1 CTC1 RRP7A IGFLR1 PUM2 MELK C1orf53 IGF2BP2 MRPL48 CKLF SLC8B1 BCDIN3D GRAMD4 SAR1A PPIH H2AJ BCS1L SRPRB AKAP17A SALL4 UBE2H MED26 COMMD5 EARS2 TAF2 LIN9 PIH1D1 BRIX1 PDCL3 HEPH GOSR2 WDR74 ZNF175 RAC1 PARP1 NAB1 HAUS8 ATP2C1 RASSF2 CALML4 LIG3 SHROOM2 ZFAND2A GINS3 FBXL5 USP48 NOTCH3 PSMG3 PLEKHG4 SH3BGRL3 GFPT1 MAF1 EXOSC3 ARRB2 ALG6 ALDH4A1 GALNT16 BEX3 MRTO4 MIS18BP1 FAHD1 GNG5 SIDT2 MED1 NUCLEOLIN RNASEH2A PANK1 MRPS26 MRPL11 ALKBH4 CRIPTO RIOK3 HOXB6 F11R COL18A1 NXT1 C12orf60 TAF9 CTTN ERO1A LIPG DENND2A PNMA3 RAB13 PTPRF CNTFR TSR2 HS3ST3A1 COX14 NMU CPNE1 MIER1 ZNF558 NUDT16L1 TXNDC16 ERCC1 SRBD1 ACTR2 WBP4 ZNF630 TRIM37 STEAP3 PRKCD MYL10 NDUFA3 FOXO3 CMTM7 TMTC4 SUPT4H1 TMED1 MPV17 COX6B1 PABPN1 PDRG1 IFITM2 GRB10 FAR2 PHF5A TNFRSF21 RAB23 CYB561D2 ABCA1 HMBS C1orf50 MAP7 JPT1 ITGB5 SEC24B ZNHIT1 ZNF254 CBY1 GTF3C3 SPON1 SPG11 SPG7 STK32B MXRA5 GRN CSPG4 MORC3 MRPL32 ENSA WDR26 EMC6 CCND2 VPS72 G2E3 HSD17B10 KHDC4 MRPL36 TXNL4A LDAF1 CLEC16A PAK1IP1 TXNDC17 PPP1CC PAX7 SLC20A1 COMMD4 KRT10 OXLD1 SSH3 SLITRK4 LRCH2 BMI1 MRPS27 UBQLN4 MAP2K4 AXIN1 PHKB PINX1 GNG12 EIF5 HIRIP3 MED10 HK1 PAXBP1 PI15 TUBA4A NDN MRPS28 IFFO1 ATP5F1D DMAC2L OSBPL5 PUS1 MOB4 MTHFD2 ZDHHC11 FIBP BCCIP FCSK DCXR SPATA20 NSMCE2 UBL7 CBS MRPS11 GID8 PFKFB2 WDR36 CACNA2D2 SOX11 HAUS7 NUBP1 ITGA5 LSM10 ZDHHC13 DEDD UBE2I SERF1A TTK XPO1 ZFR GSDME CENPW SLC25A26 LYPLA2 LSM1 BEND3 TMA7 ARHGEF10 DPH3 ACSL3 MRPL58 PIMREG ANKRD46 CDC123 ABL1 CENPF FAIM RRP36 TRIP12 CSNK1G3 RTL8A POU3F1 IER3 PLCG1 TMBIM6 CAMSAP2 ELAPOR2 TFPT HDDC2 H2AC25 ZMYND19 HLA-DMA ENKD1 CEBPD YIF1A DAB2 SNX10 ZNF813 COMT PUSL1 RNF14 DSTYK NDUFA7 SNX14 TTC17 COPE GAD1 WDR55 SHOC2 MTHFD1L NANS TRAPPC2B ACTA1 MACF1 LAMA1 CCNC FAM3C CDK5RAP2 HPS3 RPL34 FLOT1 CAP2 HIGD2A PGAP1 ASCL2 CLDND1 QTRT1 LAMC3 CACUL1 TCEAL4 LRRC1 JUND UBXN4 MRPL20 KCNQ1 TRAPPC5 SNRPD2 SRGAP1 SP1 HCFC1 NUTF2 MAP3K8 RGS12 CCNG1 KIF23 CERS5 SELENOK RPL29 NOP16 DCAF16 CAPN1 LBR TFG RBM10 DIP2A HIKESHI BCL2L12 ENY2 NUP107 ZNF443 TMED10 NLGN1 PTPRK SACM1L AQR CEP15 TSPYL1 FAM117B POLR2F NIPBL SELENOW ATP2A2 SLC35A4 CCNF MARF1 MAP4K2 NCDN HYPK CCNG2 MRPS18A MRPS33 FAM110D RUSC1 RAD54B EIF2AK1 RP9 RPL36AL WWOX KIF20B DCTN3 LYRM2 DENND5A IPO8 RAP1GAP CTNNB1 PDLIM7 HAGH WDR7 TM9SF4 WDHD1 CLCN7 MXD4 RAB11FIP3 SLC25A19 LANCL1 EDC4 FMNL2 LXN TEX30 DNHD1 PTRH1 ARHGEF7 CTNNA1 NIBAN1 MED8 PALLD IGSF3 PAQR7 COA6 TRO CHFR MEGF10 MRPL16 FKBP14 COX16 BCAR3 UNC45A FBL SLC7A5 MRPS23 BICD1 TMEM209 ARHGEF6 VWA8 CCDC167 RABL6 DDT CGGBP1 VKORC1L1 CFAP68 LGALSL PSENEN SUCLA2 NGDN KIF11 ADI1 RPP40 NUDT22 NOTCH1 PEG10 EZR SAP30L RHPN2 RIPOR1 SLC38A5 RPL36A PARL ZFAND5 OSBPL6 ZYG11B KDM6A FLYWCH2 UBE2G2 F8A1 RFC2 SHROOM3 EFNA4 CCDC124 ASPHD1 ARL8B MED22 SERF2 SPATC1L PLAT AHCYL1 DUSP16 PIWIL2 METTL6 CHCHD10 NME1 AGK BLOC1S4 CDCA7L TXNL1 TIA1 B4GALT6 PPP6R1 NUDT5 SRRM1 NT5C TUSC2 PALM RABGAP1 MSH6 TROAP STX2 DCP2 ZNF32 FRMD6 TAF13 PEMT NRDE2 LDOC1 P3H2 POLR1H PPP3CB EHHADH AARSD1 LPIN1 NAA38 UBAP2L CSNK2B ZBTB40 CBR1 MYO18A TAF10 UQCRB G3BP2 KIF18A BBX KNTC1 STK38L ALG14 CCDC12 ARID4B PDCD2 PCNX2 MAX STRADB THAP1 TMEM135 PIGU WIPF1 HEATR5B ECE2 TMEM186 CEP170 PTPRA LUC7L CEBPZ ZNF654 SPIRE1 EPB41L3 PSMD10 RPS15A NSMF NDUFV3 POLR1C NUBP2 MPC1 POLR2C ATP6V1A FUS NME2 TMX1 COL9A2 CLIP1 MTFP1 TTC16 RPP25L TK1 ECSIT CASK FIS1 SORBS3 NUSAP1 MTCH1 PTPRZ1 STT3A SCGB3A2 SOCS1 CLPP AURKC CHCHD6 TRABD ZWILCH SHC1 VLDLR CCDC107 NEIL2 PRELID1 RBX1 TNFRSF12A FAM216A ACAD10 ANTXR1 OLFM1 PAXIP1 FAM133B MARK1 AHSP MYL6B SMAP1 PIK3R2 CNST MEA1 ZDHHC12 RNF38 ZNHIT3 YAF2 DDB1 AGPAT4 COBLL1 TSC1 SENP2 RPL13 SLC4A11 IGF2BP3 BOLA3 RAB3IL1 DOCK11 BCAN QSOX2 LPP SPOCK1 CDCA3 LSM6 PPP1CB NIT2 ACOT1 FKBP3 FZD3 PTS PRC1 STK25 SLC37A3 TIMM8B SLC2A10 DBI U2AF1 CYB5R2 NFXL1 SLX9 DNAJC10 SYMPK TBK1 RASA1 DTX2 ELP5 PABIR2 OPLAH PAM CUL2 PLTP SYPL1 HCST CDAN1 DMXL2 ZNF212 CFDP1 NOL7 ASCC2 TIMM9 CCS MYH10 ITPR3 RPF1 MCRIP2 GABARAP FAAP20 TRAPPC8 NR1D2 CD2BP2 ARF4 BRMS1 PLCH1 ELOVL5 SPA17 WFS1 NLGN2 TBC1D15 NOP10 PLEKHO1 RB1CC1 H2AC20 CD99L2 LAMP1 QSOX1 HSPE1 TNRC6B CCDC25 COL5A1 ZRANB1 OGT CDH13 SLC44A1 C18orf21 SMC2 DDRGK1 DCPS BNIP2 MMS19 AMH SLC25A40 MAGED1 CEP95 TRIM24 CASD1 ANKRD26 SS18 ABCC5 SGSM2 NUDT1 PFKL ZNF823 DCDC1 PDCD2L GPM6B MDK DDX31 TCTA CLDN14 LSM7 TICRR GTF2B FHIP2A FAM120B CDC26 SIVA1 ROMO1 TNPO1 RFXANK HMGA2 EGFR MRPS24 CHMP4A HNRNPC MPDZ LRATD2 PNKD PARP10 SASH1 NOAZFP GEM FTCD POLR2I LSP1 IFT43 CD320 GCSH DHDDS PTRH2 XPC SCAP THAP12 OPN3 INPPL1 PCLAF VPS26A MKRN1 ARID3A MT2A DTL ANAPC15 OSCP1 AS3MT PARG TGFBR3 TSLIG1 TRPC4AP NCAPG IREB2 ARAP3 ECHS1 MTX1 VPS25 SEC62 FBLN1 RBM5 SRM SCAND3 MAP3K7 RGS7 SIRT1 NUP62 MAP3K6 PDSS2 API5 LONP1 EXOSC9 CNPY2 UQCR11 IGFBP6 TUT4 IDH1 GSS TOMM22 TAF15 PI4KA TSSC4 SKIC3 TENT2 GOLIM4 DNM1L APOOL APRT NCAPG2 PPP2R2D WIPI2 IGDCC3 NABP2 TCF15 MRPL41 EIF3B NIBAN2 CLTB RPL23 TUFM CBX2 KLHL12 MRPL19 LAMTOR2 AARS1 DHX40 BEND4 IVNS1ABP ZNF761 UBE2F ARPC4 KIAA1958 SNF8 MGST2 TMEM39B CITED1 NDUFB1 C11orf24 NPAT GPATCH4 PYY CCDC136 GNAQ TMEM160 CNTNAP1 RNF113A CRYBB2 ATP5MJ PRICKLE1 WDR59 SIX5 RP2 TAX1BP1 RXRA MATR3 ELF1 PSMD13 DHX33 TMED5 NKAIN3 ARL4A ETV5 BUD23 AKIP1 KCTD3 FBXO36 ELMO1 DHX32 BCL6 GUF1 LIAS ITPA GTF2F1 RPL14 AKAP1 EOLA1 MTMR9 CDC25A POLR2A UBTD2 LRCH4 MRPL14 GTPBP8 TRMO HERC5 TRIR ZDHHC8 POLR2G GPR162 RAB18 CDK7 EXOSC2 IQSEC2 VPS41 ARMCX2 SLC8A2 ARHGAP11A OSBP ZNF557 TKT CEP192 FGD3 MGST1 PRR3 FXYD5 SCMH1 SCAMP1 NOSIP SLC39A3 B3GNT2 NEK8 MYRFL NUP205 RAB11FIP1 NME6 ZNF598 CHCHD1 EFNB1 ORC3 LARP1B DENND1B ZNF93 CKAP2 MADD RABEPK UCK2 FASTKD3 PREPL PDCD10 MPHOSPH8 REPIN1 EXOG PKP2 TAF1C FAM217B SPATA2L NNT RBM4 MZF1 TMEM147 ACO1 TACO1 LTA4H NEFM RYK AP3D1 COX7B SPAG9 RBM39 ARID5B MTMR3 SUMO2 VAMP7 UBL5 CSDE1 FAM76B ANLN UPF3B TRIM28 CIAO2B LGR4 SLC30A7 CAPZA2 WRN NDC80 DAAM1 KCNG1 MDP1 RPS19BP1 STAG2 S100A13 ZNHIT2 H2BC11 CCDC85B FZD6 LYZ SBF1 ARHGAP21 ADAM15 ENTREP3 SLC47A1 WBP11 C19orf53 RPS24 MSMO1 SNAPC5 NAA10 NUP153 IL1A UBFD1 PJA2 LRSAM1 DAGLB LYN GALK2 MRPL12 SLC35F5 C1orf35 NTMT1 SIGIRR SSPN LSM5 MAD2L1BP SLC39A10 ZSWIM1 FNBP1L HBP1 CNOT6 CHN2 COBL ZFC3H1 CDC40 DYNLT2B MRPS5 TSFM CEP55 CNOT1 PAK1 RBBP8 GNG3 MOCS2 NTHL1 CPM TAF5L CST9 CCL2 CCND3 YME1L1 SVEP1 SPRTN PROS1 NHP2 EIF4E2 CALR TUBB2B EP400 INO80C SLC35F6 TCF20 HEBP2 ARHGAP17 MCAT SNRPC IARS1 PICALM RAB7A PDCD5 SNX16 MSRB2 UNKL DMKN KRT18 EEF2KMT RAB5A NFIA CNTNAP2 CPD USP14 TMEM31 RCAN2 H2BC5 TNK2 ABHD8 VRTN BARD1 MYO6 N4BP2L2 LAMA3 ZNF608 SNRNP35 ZNF12 ZNF296 CYTH1 RABEP1 PGM1 PIK3CB AURKAIP1 COQ3 NAV2 NDFIP2 FSTL1 SRP72 GATM RCCD1 LZTR1 WSB1 MYDGF SPRY1 UTP15 SMAD6 UBE2N MMACHC KIF5B RALA TMEM123 COL11A1 ARHGEF3 HAUS1 TANC1 PDPR NDUFAF4 NUP133 MIX23 MED19 RANGAP1 TRAPPC11 FNDC3A TCEA1 LEAP2 TAF5 TJP1 ANKRD54 EOLA2 COG5 DPP9 FILIP1 TCTN3 GRB2 DSG2 TFAP4 TMEM138 PPP2R2A HOXD11 ZNF593 ACTB LPXN ZNF514 DHRS4 ACIN1 ZNF91 INPP5D ZNF746 DNA2 RPP38 TLCD5 TSLIG2 LAGE3 VCL SARAF TF MRPL27 RBPMS SC5D TPP1 GSDMA AHSA1 NUDT15 NMRAL1 GNG10 TOP2A ICMT PARP8 PEX1 TBC1D2 USP9X JAK1 ATP5ME ARHGAP28 HSPA9 USP44 ZNF280C BARX1 SMIM11 CXADR DYNC2I1 DPCD FAM162A CBR3 ABHD11 TARBP2 BTBD1 DLAT GAR1 MYO9A ATP5PF DRAP1 ATP5PB CD46 FNBP4 MGAT4B TM2D3 ULBP1 NBPF20 APH1A CTDSP2 PDCD6 SCO2 DPM2 BCL11A ZSWIM4 TMEM134 TTC14 BGLAP SH3KBP1 B3GALT6 EPN1 MRPS34 AFF1 EMC8 KDM1A ATP5MF CELSR3 POLR2J3 AEBP2 NR2C1 MAMDC2 COP1 SRSF10 IFT25 PTP4A2 MAP4K3 OSGIN2 BABAM1 PCBP2 SPC24 PTCH1 CHCHD4 RHOT1 STX6 LYSMD1 SLC7A1 STMN1 TMEM141 HCFC1R1 ALDH1A3 NELFE ZNRD2 PPHLN1 DUSP23 NDUFA11 HSPA12A HNRNPA1 SCD ZFAND2B DLGAP5 POP7 FKBP1A TSPAN18 LAMP2 AKR7A2 NDUFS7 CPSF3 UBA3 USP33 GLDC SKA2 ATP9A NOPCHAP1 MAST1 FDX2 SAP30 ZMIZ1 SEH1L ACTN1 CPS1 PSMA1 CCDC34 APBB3 JMJD1C OTUB1 SVIL OCIAD2 RHOG TIMM10 OSBPL10 PSMB10 RRM1 ATP5IF1 ITGB1BP1 MRPL43 SGF29 ADAP1 ZNF681 H3C7 YARS1 ELOVL6 DCAKD PHKA2 SDE2 PLXDC2 NRCAM ATG2A HELZ2 HIF1A CACYBP ACYP1 RPL8 CARM1 GTF2I ST7 BCOR HNRNPAB IARS2 GALC COA3 MT1G LRP8 LAMA5 RO60 ANGEL2 USP38 DTD1 TMEM11 H3C8 CENPN LNX2 RPL26L1 ZCCHC14 PSMC5 EVI5L GLB1 GRAMD1A SRI CERK RNF20 NFE2L2 MIA3 BOLA2 POLR2J CHCHD5 PLD3 RGMA EXOSC4 PHLDA2 PNPLA6 MSL3 ZNF20 MRPL46 CAPRIN1 ZNF83 RRBP1 CAVIN3 GSTO1 RTN2 PELI1 ZMAT2 INPP5J GPRIN2 MRPL55 KIF1A RPA1 NOC3L WDR83 FUBP3 PHF19 RBP1 ELOC PPIB AK2 RECK EMC4 AGAP1 SELENOS ODF2 SEMA4D ABI1 EPHA1 SPC25 DGUOK ZNF483 CCNY RHOD TRUB1 SNRPD3 UBXN8 CARHSP1 ATOX1 RAC3 MT1H UQCR10 RECQL SPEN ENHO DYM MFGE8 TMX3 GRM8 SLC26A11 HEMK2 IL27RA TIPIN UNC5A TRMT61A ISCU IL13RA1 PFDN6 GOLM2 L3HYPDH SAR1B RGS11 POLE4 ZNF462 AFG3L2 RALY COPB2 DEF8 XPOT ZBP1 MRPL33 NMB FAM89B KHSRP MRPL54 TRAPPC4 DNAJB14 C1orf116 NDUFS3 SPECC1L NDUFB10 NFE2L3 STXBP3 CPNE3 EPB41L5 H4C14 TRAPPC1 UPP1 ZCCHC3 MRPL30 NCKAP1 RPL7 DIABLO NUDT3 RNF126 KIF21A NSMCE1 KAT2A TCEAL8 BACE2 HMGCR RAD54L IKBIP ATP6V0B CNNM3 NENF PLEKHH3 KMT2C LARP6 ALG3 IGF2R NUDT9 COQ8A PTK2 SWAP70 KRI1 UBE2D3 SLF2 BACC1 RWDD1 TIMM17B ABTB3 CASP2 CHM BEGAIN HESX1 SACK1E PDXK MANBAL ESYT2 UFC1 STOM MLLT10 ZNF529 NKAPD1 PQBP1 ANKRD11 EHD1 PDZD4 GTF2A2 GINS2 TNPO3 GUK1 YBEY EIF2AK2 PNMA1 AGTPBP1 COPA WDR19 ZNF189 CKB ENDOG MYO10 TRPM4 TRIB1 SDF2L1 SLC11A2 INVS TIMP4 MRRF SRRT CANX COPS6 DPP8 KIF15 ARL5A SULT2B1 CAB39 PSAT1 LAMTOR1 EBP RAB3GAP1 SF3B5 PAPOLA MKKS CCNT2 ERLEC1 HMMR FABP3 NBPF10 MRPL13 M6PR APCDD1L H2BC12 MRPL40 EPS15 MTREX EDF1 WDR6 YAE1 PSMC4 ZNF334 ZC3H8 AP1G2 GOLPH3 ETFB CYB561 SNX4 CLASP2 PUM1 SNX13 ZMAT5 FARP1 MRPL15 FERMT2 GMFB PPP1R14B ACADVL GRIN1 RCBTB1 UBIAD1 MYO19 SLMAP FNBP1 AP3B2 NUP160 NCOA7 PATL1 PLA2G4B ALYREF EIF4G2 SSR1 USP1 BBS7 NANOS1 BTNL2 MND1 KIF14 PLAC9 NEO1 PPP1CA MRPL53 TMEM208 KRTCAP2 SDHB HERC4 ERCC6L STEAP2 EIF3K SNU13 ACACA NPY TCF12 PYM1 CBFB NDUFAF5 CHMP4B EMP3 PSMB5 DESI1 EMG1 CZIB PTPN11 FKBP2 TGFBRAP1 MRPL21 ANP32A LRIF1 STIL VPS26C COL5A2 HOOK1 PCBP4 PRRG1 SSX2IP LPAR1 ANAPC11 CD151 XBP1 ANKMY2 MAF CBLB PTBP1 ACOT8 ALS2 ZNF695 PSME2 SLC6A9 B9D2 POP4 VMA22 TIMM8A RAB11FIP5 LRPAP1 UBR5 MRPL38 NDUFB7 SDR39U1 PROSER2 TUBB2A CAND1 RPP25 SCAND1 SETD4 H3C3 ATL2 IDI2 EIF4EBP1 DENND4C SNTA1 KLHL5 APOO SZRD1 SCNM1 ZNF615 LRBA MDM4 ELMO2 PIGP FZD9 ZNF426 NDUFA13 FAM241B SUSD2 TLCD1 RBFA PRKDC NR2C2AP EMC9 TPM1 MAN1B1 COPB1 TMEM167A PIN1 VPS13A BFAR GCN1 CHIC2 RADX ZMYM1 FAM20A ZCCHC9 ATP5MC2 CDK2AP2 CA11 ENPP1 CUTA STK24 COG6 SBDS UBE2C PCNP BTF3 CCL26 FBN3 NDUFB6 MAPRE1 PPFIA1 CYFIP2 ELOB TMEM205 PACSIN1 PROSER1 EXOSC1 RPS6KA3 HELB CDK11A TRIM22 THYN1 SKIC8 ST13 NOMO3 HPS6 PARK7 RAF1 PPP1R26 AFMID CD2AP ASRGL1 MID1 IL23A RAD51C MDC1 MPV17L2 DYNLRB1 DDIT4L DGCR6 ATP6V1B2 MYG1 AZIN1 FBXO22 UBN1 PAQR3 SOD2 ATP5MK SNRNP25 PCBD1 DRD4 KLHL22 AGAP6 SNX12 TTC8 CHKA MRPL2 CRIPT AUH ACTMAP CRYM MCTS1 ATG101 MIS18A BCAT1 STUB1 SFXN4 ATP5MC1 AHCTF1 FBXL2 MRPS17 KLHL2 HSDL1 FAAP100 ITSN1 TNFRSF10B UBR3 BRPF1 CDK5 SSNA1 RHOBTB3 CCNI MCM10 MRM2 ZNF428 CSNK1G2 TRAPPC2L COMMD1 USPL1 MYCBP2 OSBPL9 DERL2 INF2 GTF2H5 ANTKMT KDM2B EEF1A2 PPP2R5E ADD1 POT1 L1CAM HNRNPA3 WRAP53 SLC25A24 PPP1R14A STAU2 LIPA TBL1XR1 DGKQ RPSA CINP GSTCD COPS7A TOP2B DYNC1I2 FRAS1 MRPL4 NME4 HSD17B12 ICAM3 CAPN11 ZSCAN2 NFAT5 PFKM SRP9 PLPP2 TMEM14A SLX1A METTL26 ISOC2 SDAD1 ZSCAN18 ANAPC1 TLE4 FANCG MRPL23 C8orf76 MRPL9 PEBP1 FOXD4 PHIP GAL3ST2 SYVN1 MAP4K4 NDUFB2 SDCBP YWHAZ DYRK4 SPTBN1 ZNF644 PTPRM UPF2 VDAC1 H2AC18 TMEM17 PPP2R2C SETMAR KMT5A ADGRL2 SURF2 SDSL NDUFA8 RNF167 NLRX1 ESYT1 ZMYM4 ARPC3 BIRC2 CEL DNAL4 MATN2 CALD1 PIERCE1 BANF1 SMC4 PHF21A ADCY3 RNPEP ADAMTSL2 PEF1 STT3B CRLF3 ADGRG2 NME3 GMCL1 VPS16 DYNLT1 COMMD9 SF3B6 MTMR4 LONRF1 ITGB1 BAZ2B RPL36 METAP1 NCKIPSD ILKAP ERGIC3 EXOSC5 SH3GLB2 SRA1 SUMF2 MRPL22 HTRA2 HSCB GFUS GOLGA8B ABCF1 DZIP1 EHBP1 NPM3 GBA2 MRPL17 CTPS2 ZNF415 TBCB SLC35B4 SEC11C PKN2 AEN SPOUT1 GPR180 UBL3 SPARC PRADC1 ARF5 FBXO11 SCN3A RIPK3 H2BC9 CDRT4 TACC1 IFITM1 SERTAD3 MT1M ZNF33A PLCB1 CCSER2 PMS2 MRM3 GFM1 LRFN3 IPO7 ZNF275 INTS1 MT1F EIF2S3 TWSG1 CFAP20 NAMPT YTHDC1 USP25 PMVK LRRN1 PRKCZ GNA12 PSAP BST2 GPN2 SURF1 KDM5B POP5 TRIM33 PCMTD2 EIF3G LARGE1 BTAF1 STAT2 NDUFC1 KNSTRN DRAXIN TEK SMARCC2 KLHL3 COX6A1 POLR3G SERPINH1 ANO1 CUL4B RHBDF1 NCAPD2 ISCA2 EIF6 DHX36 RALGDS NFKB1 PXMP2 GNG11 NPTN CRY1 CPSF6 WDR1 AGO2 H2AC17 PFKFB4 TMTC3 CADPS2 RUSF1 ANKRD39 DR1 ABCB10 SPAG7 SLC27A5 PYCARD NOCT RAB10 NUDT2 PLK4 COMTD1 NAT14 ADSS2 PAXX TUBB SRRD PLS1 NUCB1 ZNF700 MAPK6 ZNF484 PER2 COL4A1 MOCS1 H1-2 CKAP5 FANCB NUDT16 GCC2 PHF20 GADD45GIP1 CWC15 AFTPH CDS1 NDUFAF3 ATP11C EPRS1 RAB40C DSE RPS6KA1 TM7SF3 UBE2E3 SPINK2 ANKS1A ULK1 BDNF B4GALT4 DEFB119 SCRIB RFTN2 ANKRD6 USO1 AP3M1 CLDND2 MPC2 EIF4ENIF1 CARD11 HILPDA METTL1 JAG1 STX10 PLEKHJ1 SSR2 VKORC1 ZNF136 ATP6V0A1 HIVEP2 PPT1 NIPSNAP2 SLC38A2 PRPF38A TTC3 TSEN34 CENPM CMC1 CDC16 STAM ERH COPRS NCSTN PLEKHA1 TATDN1 PIGC ZNF549 NDUFB3 TMEM126A NDUFAF2 CX3CL1 CBX3
